Gene lists read by software from the paper's tables and supplementary files (Rummagene). Names were converted to human gene symbols, whatever the organism studied; row order is not kept.

Genes (59): LZTS2 RASIP1 FUT2 ANKLE1 MAMSTR CLK3 OXA1L HAUS4 FAM219B CFH CSK C2CD3 TPD52L2 ZBTB41 TGFBR1 COX5A PMEL KYAT3 KIF7 NTN5 LIPT2 EDC3 TNFRSF10A MPI SCIMP CETP PLEKHA1 CD46 PSEN1 PRMT5 PDGFB UCP3 ARL3 CD55 DBP TGFB1 TIPE3 ABHD8 KRI1 ALKBH7 SLC25A42 BABAM1 FAM24B TNFSF9 MNAT1 AFF1 NR2F6 FANCI NLRC5 RDH5 YOD1 HTRA1 CPLX3 CCDC97 CYP20A1 ULK3 ZFP36L1 POLG CEBPA
Column: iovs-67-12-54_s002.xlsx-S2-Table_S2_Cross-tissue_sCCA-ACAT_results_for_AMD_in_the_discovery_and_replication_cohorts_FDR_0_05; iovs-67-12-54_s002.xlsx-S2-Unnamed_1

Genes (40): EDEM2 RDH5 TSPYL4 AFF1 PLEKHA1 TNFSF9 MST1 APOE SLC25A29 RAD51B C1orf53 CLK3 LOXL1 CSK CFDP1 RHCG PAPLN KMT2E CYP1A1 ZNF836 FAM24B C4orf36 CFH ANKLE1 ZNF382 ALKBH7 ZBTB41 RINT1 ACSBG1 EFCAB10 PSTK CETP TACC2 SMPD3 PROCR CLASRP KIF7 WARS1 VPS26C HTRA1
Column: iovs-67-12-54_s002.xlsx-S2-Unnamed_11; iovs-67-12-54_s002.xlsx-S2-Unnamed_12

Genes (305): PKN1 DDX27 CFI SETD6 MAPKAPK5 PRH1 LEAP2 CNIH3 AGFG2 APOE RAF1 HAVCR2 PLOD3 CCDC97 PMEL PFAS DELE1 NIT2 MTHFSD ELP5 CLASRP SCAMP2 S100A10 TRMT10C COX5A ACAP1 UQCRQ RAPGEF6 CTSB ALYREF TP53TG5 FAM24B YOD1 AKR1A1 AZGP1 TPD52L2 GABARAP MDN1 FAN1 FZD5 POLG HSPA8 INPP4B PLTP NR2C2AP STK3 TMEM86B ASAP1 RPL26 B3GALNT2 BCAR1 CFH CCT2 CBY1 TSPYL1 UBE2D3 TMEM184B TRIM63 CD55 PKN2 PSEN1 SLC2A4RG C19orf47 TSPYL4 MAMSTR GPC2 EIF4A2 AKT2 RFXANK NT5DC1 CPNE1 FAM13A SESN1 SRD5A1 KYAT3 COL8A1 CUL1 FUT2 FBXO24 FBXO28 NPTXR ALG2 GAR1 BCAT2 KCTD6 TNFSF9 SOS2 EDC3 PSTK FAM219B SUN2 SPACDR CYP3A5 BORCS6 MAPDA CCNA2 PRDX1 ASGR1 TFR2 TMEM116 ULK3 ARFRP1 PPP1R35 ZBTB41 SPAG4 STAG3 PCDH12 LAT2 NLRC5 B3GLCT TRMT1L FNIP1 LZTS2 ABTB1 CYP1A1 COPE ZNF3 KLHL8 WDR5 RTEL1 RUBCNL KHSRP RCE1 SHROOM1 PTPN13 POLH RDH5 MAFF PTS OSBPL2 SPATA25 CHERP PYCR1 NYAP1 DLG4 PDHB MMACHC NDUFB3 FUT1 SUGP1 DEGS1 KIAA1958 TGFB1 ZNF101 FRS2 DDX17 WDR59 ARRB1 WDR26 HGS SLC2A4 IRF5 PACSIN3 SOCS2 ZFP36L1 IZUMO4 PCOLCE NCK1 HECTD1 SIRT7 CBX7 TMEM45A KIF7 KCTD11 PLA2G12A DGAT2 TCTN1 GTPBP1 CD46 MPI ABHD8 GTF2B TNFRSF10A STMN3 NVL IMPG2 CRYAB NEURL2 SLC25A45 UBR7 PILRB SPDYE3 GTF2A2 FAAP100 CCNC GP1BA TAF6 ZBTB38 HSPH1 CTSA TFPI FBXO31 CARMIL2 PILRA SCYL1 SMARCB1 NRDC TOE1 CKAP5 COL4A3 ZNF335 PDE6D PVRIG TSN DBP ZER1 CETP SLC9B1 FCHO2 MAU2 BTF3L4 RAB14 HERPUD1 NFIL3 GATAD2A CASP10 MIEN1 TSC22D4 ZNF467 PISD ABI3BP VPS11 SLC25A10 CISD2 PDXP COL4A4 PPIF TRAPPC14 SMAD4 RPP25 TM7SF2 CLK3 ARHGAP1 NTN5 KMT2E SRRT PLXND1 SNX30 PRMT2IP PIK3IP1 LOXL1 ZKSCAN1 PDIK1L JOSD1 CEACAM19 NPLOC4 TOMM70 CD34 ATE1 DNAAF5 CLASP1 HTRA1 ZNF594 RASIP1 MOSPD3 ACADVL CPLX3 DSE GDF9 ZBTB46 CSK CTDNEP1 CNIH2 PLEKHA1 CAND2 MEN1 LPIN2 NT5C2 ISLR CTRB2 HMBS CLDN7 GPR108 ALKBH7 CSTPP1 SLC25A42 PDGFB DNAJC16 HSDL2 CHAD ARL16 KTI12 MANBA ZGPAT TGFBR1 DVL2 CASP6 TOMM22 PYGM BMAL1 NR2F6 ERP29 LYVE1 GIGYF1 PUS7 GNB2 NAA25 GABARAPL2 RPL3 ANAPC11 CHD9 PHF20 RPL24 ZNF546 MCUB
Column: iovs-67-12-54_s002.xlsx-S2a-Table_S2a_Cross-tissue_sCCA-ACAT_results_for_dry_AMD_in_the_discovery_and_replication_cohorts_FDR_0_05; iovs-67-12-54_s002.xlsx-S2a-Unnamed_1

Genes (20): KIF7 C4orf36 HTRA1 ZBTB41 CFI KMT2E AFF1 RINT1 ALKBH7 TNFSF9 TACC2 SLC25A29 NICN1 PRKAR2A IRAK1BP1 FAM24B SMPD3 CFH PLEKHA1 EFCAB10
Column: iovs-67-12-54_s002.xlsx-S2a-Unnamed_11; iovs-67-12-54_s002.xlsx-S2a-Unnamed_12

Genes (85): FNIP1 ZSWIM1 MSH6 GNB2 FANCI ATE1 NFIL3 TGFBR1 PRMT2IP RDH5 MOSPD3 KLF2 CYP1A1 ARFRP1 NEURL2 CTSA FSCN2 KIF7 SIRT7 MMP9 SARM1 HECTD1 BMAL1 CFH ZNF335 MPI SLC35E1 TNFSF9 FAAP100 TMEM86B GPR108 GAR1 PLEKHA1 ZFP36L1 EDC3 TNFRSF10A CPLX3 NPLOC4 CD34 PLA2G12A COL4A3 NKAPD1 FAM219B GATD3 CHLSN TFR2 UBE2C ABHD2 RAB22A POLG PPP1R35 NLRC5 ULK3 SPATA25 PSTK CLK3 RHCG LRRN2 BTBD10 ZBTB41 FAM24B PLTP MFGE8 PWP2 MCUB ALKBH7 B3GALT9 COX5A DHDDS APOE WNT2B HTRA1 DGAT2 ZDHHC18 VMA12 CASP6 CD46 PLIN1 TPD52L2 AGPAT3 PEX11A CSK CETP NVL CFI
Column: iovs-67-12-54_s002.xlsx-S2b-Table_S2b_Cross-tissue_sCCA-ACAT_results_for_wet_AMD_in_the_discovery_and_replication_cohorts_FDR_0_05; iovs-67-12-54_s002.xlsx-S2b-Unnamed_1

Genes (19): RINT1 ANKLE1 KIF7 TACC2 LAMB2 EFCAB10 FAM24B HTRA1 CETP VPS26C SERP1 PSTK ZBTB41 KMT2E CFH C4orf36 PLEKHA1 TSPYL4 AFF1
Column: iovs-67-12-54_s002.xlsx-S2b-Unnamed_11; iovs-67-12-54_s002.xlsx-S2b-Unnamed_12

Genes (156): FAM219B IZUMO1 PTBP3 MRPL48 PSEN1 TRMT5 ICA1L ABHD2 TM6SF2 LYVE1 RPP25 CD55 MAMSTR CIROP C2CD3 HSD17B11 LILRA4 RASIP1 AKIRIN2 HTRA1 CFI ZBTB41 PTPN13 PPME1 ZNF296 PMEL PLTP CTSB KYAT3 CCDC97 SFMBT1 IRX1 SPACDR DISP2 ACER3 ARL3 DMBT1 DNAJB13 OCEL1 ARMS2 PTPN9 PAOX ECHS1 UCP3 TMTC4 ANKLE1 TGFBR1 SAV1 COPS3 SEMA4G CR1 LHX9 MYO9B C14orf39 PPIL1 DENND1B TSPAN10 NTN5 TRIM9 SRPK2 CFHR1 PDE4A DELE1 AFF1 BTBD16 RBM23 SCAMP2 RNF141 SNUPN MANBA RDH5 FANCI OXER1 FUT1 PLEKHA1 CRB1 KRI1 TGFB1 TAF6 LIPT2 ATG4D LRCH4 POLG CASP6 NT5C2 PRMT5 FUT2 DDA1 ABHD8 KYNU INAFM2 AJUBA ITIH4 SIX6 CFHR3 INA CPNE2 TBX6 NR2F6 TNFRSF10A KEAP1 CETP MASP1 HAPLN4 COA4 SCIMP LZTS2 NSMCE4A CFH PPCDC CFHR4 CYP1A1 TPCN2 PON3 NLRC5 SIX1 CD46 PRPF4 PCDH12 CLK3 RLBP1 FAM24B SPOCK3 BLOC1S1 GLTP EDC3 SRRT MPI HAUS4 LIPC COX5A PEPD CR1L GPR108 SMAD3 MYL7 COMMD4 DENND5A CR2 TACC2 ULK3 INSYN1 FREM1 MRPL34 CDKN2D CSK DGKA ABCA1 PLVAP FAM163A PLA2G12A TSC22D4 KCNT2 F13B PPM1A RTEL1
Column: iovs-67-12-54_s002.xlsx-S3-Table_S3_Single-tissue_TWAS_FUSION_results_for_AMD_in_the_discovery_and_replication_cohorts_FDR_0_05; iovs-67-12-54_s002.xlsx-S4-Table_S4_The_results_of_conditional_and_joint_analysis_for_AMD_in_the_MVP_discovery_cohort

Genes (157): ITIH4 GLTP DENND1B FAM163A PAK6 CPNE2 PTPN9 KCNT2 SRPK2 IZUMO1 TSPAN10 COPS3 MPI CCDC97 ECHS1 SCIMP CD46 TNFRSF10A MYO9B PAOX ARMS2 MYL7 PPCDC MAMSTR C14orf39 TRIM9 PLVAP ZBTB41 PPME1 DISP2 ICA1L ABHD8 NT5C2 DGKA KEAP1 SFMBT1 SAV1 SCAMP2 PTBP3 MRPL34 MRPL48 ATG4D RPP25 PSEN1 FANCI POLG SPOCK3 LIPT2 FREM1 PTPN13 PRMT5 TM6SF2 AKIRIN2 DMBT1 COX5A CFH PCDH12 UCP3 CFHR3 LILRA4 INAFM2 GPR108 HAUS4 PON3 IRX1 DNAJB13 PPIL1 ABHD2 DENND5A AFF1 TGFBR1 ARL3 TAF6 PDE4A FUT2 CASP6 NSMCE4A PMEL KYAT3 TBX6 KRI1 NLRC5 CFHR4 RLBP1 CYP1A1 CD55 CTSB RDH5 LIPC DELE1 CFI MASP1 CIROP SMAD3 CDKN2D SPACDR C2CD3 CR1L COA4 FAM219B SRRT SEMA4G LRCH4 CLK3 HAPLN4 HTRA1 CSK ZNF296 PLEKHA1 RNF141 LZTS2 INA HSD17B11 ANKLE1 FAM24B TSC22D4 ULK3 CR2 FUT1 F13B MANBA PRPF4 LYVE1 ACER3 RTEL1 RASIP1 EDC3 ABCA1 OCEL1 AJUBA PLA2G12A KYNU SIX6 BTBD16 SIX1 RBM23 INSYN1 CFHR1 TPCN2 TRMT5 NR2F6 PLTP DDA1 BLOC1S1 NTN5 TMTC4 LHX9 CR1 OXER1 CETP PPM1A SNUPN CRB1 TGFB1 TACC2 COMMD4 PEPD
Column: iovs-67-12-54_s002.xlsx-S3-Unnamed_1; iovs-67-12-54_s002.xlsx-S4-Unnamed_1

Genes (160): PRMT7 MPI SLC25A47 SLC26A9 ADAMTS9 PPP2R1A PARD6A COX5A TGFB1 TSNAXIP1 PROCR LOXL1 CACFD1 GPR108 TES PACSIN2 NOSTRIN MANBA CFLAR GAR1 NFATC3 EGF UBQLNL ZNF296 NSMCE4A KMT2E ADAM19 ZNF385B ZNF234 BORA DMBT1 CYP1A1 DPF3 LCN12 NECTIN2 RMP64 KLC3 UBE2D3 AFF1 GOLGA6A WDR25 SRPK2 RDH5 CRB1 MOB3C PRR23C GANAB MCUB DDX28 PEAR1 FAM219B BABAM1 PHIP ARMS2 CFI BCAR1 RPL7A C1orf53 ULK3 BTBD16 EPB41L3 DCAF4 CHST6 KIAA2013 CUL1 KLHL8 CHDH YY1 GSTA3 TNFRSF10A TSPYL4 APOE RLBP1 PCCB IRAK1BP1 MFN2 LHX9 LRCH4 CLIC3 SPDYE2 PPP2R3A CHRNA3 PSMB10 CFHR3 ADAM10 KCNT2 CHRNB4 CETP SNPH IL20RB ZNF790 CUZD1 PLVAP IKZF5 YPEL4 RPP25 CLCN6 DPH1 PTPN9 CFAP44 DSE CPNE2 TACC2 WARS1 EDEM2 SAP25 CFH PLA2G12A FAM24A BLOC1S1 ANKLE1 NT5DC1 MKNK1 LIPC MDK B3GLCT NLRC5 HTRA1 LAMC2 GFOD2 PTGDS RO60 ADAMTS1 MST1 LCAT ADAMTS7 PTPN13 ATE1 ZNF254 NEK7 PLEKHA1 CFHR1 ABO DOK4 MATCAP1 SNUPN TTLL1 ACD FRK HSD17B11 RHCG FAM24B C4orf36 GABRG3 RPS10 IL15RA ZBTB41 BAIAP3 PAPLN POLG CFHR4 NEDD4L ATPAF1 ALDH1A2 C10orf88 KLF5 HSD17B13 CASP6 NCK1 CFDP1
Column: iovs-67-12-54_s002.xlsx-S3-Unnamed_14

Genes (161): NT5DC1 ZBTB41 MATCAP1 RLBP1 ATPAF1 RPS10 CUL1 EDEM2 ZNF234 PTPN13 EPB41L3 BORA ZNF296 WDR25 HTRA1 FRK PPP2R1A FAM24A NLRC5 PSMB10 BCAR1 NECTIN2 BAIAP3 PEAR1 GOLGA6A FAM219B CFDP1 ATE1 DDX28 RHCG ALDH1A2 CHRNA3 TGFB1 ZNF790 C10orf88 LAMC2 PACSIN2 CFLAR TSNAXIP1 SLC26A9 MKNK1 MANBA ZNF254 UBE2D3 COX5A RPP25 IL15RA GANAB NFATC3 SPDYE2 TSPYL4 DSE SNPH PLA2G12A EGF KMT2E IKZF5 KLF5 CLIC3 SNUPN CETP GFOD2 NSMCE4A LHX9 LCAT PROCR CHDH MCUB C4orf36 ADAMTS9 GAR1 LCN12 RPL7A KLHL8 UBQLNL TES KIAA2013 NCK1 ADAMTS1 CFAP44 TTLL1 MDK NOSTRIN CHST6 NEDD4L FAM24B TNFRSF10A CFHR4 TACC2 GPR108 APOE PTPN9 PPP2R3A ADAM10 RDH5 CRB1 ABO MST1 CFHR1 ULK3 C1orf53 KCNT2 ANKLE1 RMP64 PARD6A CPNE2 PLEKHA1 CLCN6 ADAM19 DCAF4 SAP25 IL20RB ACD IRAK1BP1 DOK4 PHIP CHRNB4 GSTA3 KLC3 CFHR3 CACFD1 PAXX PRMT7 WARS1 BTBD16 SLC25A47 AFF1 B3GLCT YPEL4 PTGDS YY1 CYP1A1 ADAMTS7 SRPK2 LOXL1 PAPLN BLOC1S1 MOB3C HSD17B11 LIPC DPH1 HSD17B13 DPF3 CFH POLG CFI MFN2 PRR23C GABRG3 CASP6 DMBT1 BABAM1 RO60 ARMS2 PCCB ZNF385B MPI LRCH4 CUZD1 NEK7 PLVAP
Column: iovs-67-12-54_s002.xlsx-S3-Unnamed_15

Genes (648): GMEB2 KIAA1549L HP1BP3 DNAJC16 CFDP1 C1orf53 ZNF529 TM6SF2 ACSF2 IZUMO1 ING5 TRIP10 ZBTB38 DMTN ATE1 FRS2 PHIP TRIM63 CHRNA4 C17orf114 SLC25A45 ELMO3 PCCB NAA25 DSE GSC SHROOM1 WDR26 MCUB FBXO45 ULK3 CTRB1 ADAM19 PCNP CENPM CFHR3 DHX58 RSAD1 WBP2NL ZBTB46 RINT1 GPS2 FAAP100 ABCD3 PVRIG DLX4 CNTRL PFAS GTF2F1 TRMT10C ZNF408 MAP3K10 KIAA1958 SLC2A4 SCAMP5 SEPTIN3 RAB24 BAIAP2L2 MTO1 SPHK2 APOE MAMSTR NAV1 LRCH4 PSMD5 CRYAB PLEKHA1 POLR2F KLF2 IRF5 LTBP3 APOBEC3A MYLK2 TMEM116 CHD9 NXPE3 SOWAHA IK CASP6 GTF2A2 TOR1A DCXR SCAMP2 TMC2 MYL7 NIT2 CALHM5 GAR1 YWHAH PRH1 PLEKHA4 CRACD IQUB MALT1 TOP6BL PRRC2C CFAP68 SLC29A1 HTRA1 CCNC PPM1A SPINT3 PDHB ALDH2 AKT2 ADGRD1 PTBP3 F2 SLC12A9 STAG3 PPARGC1B SRPK2 DENND1B TTLL5 CDHR3 FMO1 LHX9 SURF2 NEURL2 ABHD8 DTNBP1 ZNF3 MIEN1 ARMC2 ASB18 RGS22 IZUMO4 DYRK1A LILRB2 RBM27 CASP9 INA DDI2 CENPO PIGV SPDYE3 CLDN15 TACC2 STMN3 GUCY2C PDGFRB ARL16 TGFB1 VPS11 SACK1E CASP10 STX17 TFPI FMO4 TREM1 ERP44 GSDMB MGRN1 FNBP1L RHCG RAB14 NSMCE4A TTC9B PPP1CC PDE8A CNN2 GAL3ST4 MEPCE SESN1 AFF1 KYAT3 CYP1A2 ACADSB FAM219B LAMTOR4 HYOU1 MAPDA HR TAS2R13 BMAL1 CFI RBMXL1 PLTP FOXB1 ARMS2 HIPK4 SLC2A5 FADS2 BBS2 RNF213 SIX6 CFD CLASP1 CHMP7 FAM227A GPN3 MYO5A CTRB2 GIGYF1 SLC14A1 LAYN STRA6 MEIKIN TIGAR ZSWIM3 CD55 NEIL2 NDUFA5 COQ3 KCNT2 ZNF85 MSANTD3 NIF3L1 CEACAM19 ERBB2 AGMAT CDC42SE2 CRB1 NTN5 FAM162B TUBGCP4 TAS2R30 RPP14 LIPC MAPKAPK5 TIMP3 KDELR3 NIPAL4 ERGIC3 HMBS TP53BP2 H1-0 CTSB HPDL FBXO25 PISD CR1 FUT2 RASIP1 DGKA INIP TOMM70 CCDC97 BCAR1 PHF20 VPREB3 ZNF33A GPR108 TMEM52 CPLX3 TRPM1 MYO1E HINT1 SOCS2 ARID1A TMEM92 TRPV4 GOLGA6A RCE1 FYB1 CNIH4 TRAPPC6A UNC5A TAS2R20 NLRC5 TENT5B MATCAP1 COLQ TBC1D23 PARP8 ASGR1 FCHO2 POU3F2 TDRD10 CDK5RAP2 ARHGAP1 PRDX1 GRHL2 HPR ARID3A NCOA1 ZSWIM1 RDH12 RNF185 GTPBP1 RAF1 CEP112 PXK TSPAN10 LCN12 MUTYH SNRNP70 GCNT3 ZNF296 HPCAL1 MFSD1 CRISPLD1 OCEL1 CALCRL HERPUD1 CSNK1E FAM89B DYNLL2 HVCN1 LIME1 P2RX5 RPS8 WIPF2 CPNE1 PMEL SLBP CLK3 ZNF683 TCF20 PUS7 AKAP1 COL10A1 ASAP1 ZNF25 PKN2 ABHD2 MANBA QTGAL UBE3C GSTM2 SPATA13 RPP25 TSC22D4 FHIP2B LAMA5 SLC2A4RG PREX1 CYP17A1 LEAP2 SLC8A2 CAND2 POFUT2 NR1H3 SUN2 SEMA7A PDIK1L ENTREP1 PSD ACSL6 ZPR1 KMT2E ARFRP1 ZKSCAN1 BLOC1S1 FAM24B KRABD2 SS18 NDUFA12 UBE4A CSTPP1 SPAG4 PLLP ABHD6 TIGD6 PPP2R3A CR2 TMEM86B CPED1 PIK3IP1 ZNF14 RAPGEF6 NPLOC4 RTEL1 CNIH3 ZFYVE26 ERP29 HECTD4 ILRUN NT5DC1 KCTD6 DELE1 B3GLCT UBASH3B LCMT2 LSR CHST8 FBXO28 SMIM10L1 RBBP8NL TRH DEGS1 FBXW2 APOBEC3D ZCWPW1 C11orf91 CISH TSEN2 XRN2 CFH SEMA4G GLTP BTBD16 CPNE2 TMEM258 TRAPPC14 UVRAG PDE9A ITPK1 PCDHA10 SRD5A1 RDH5 SPATA25 MAP3K1 GTF2A1L FZD5 C14orf39 NFKB1 TFR2 FASTKD4 COL4A4 DDB2 AFF4 PILRB CLUL1 SERPING1 TAOK1 EPG5 ERC2 ARPP19 CA11 DMBT1 GPR37 FAM89A PLD3 GJC3 EIF2B3 TOMM40L TGFBR1 CENPE CHPF2 CBY1 EGF TNFRSF6B IRS1 PTPN13 FRK USP35 JOSD1 CNPY4 ZSWIM5 NUDT18 UBE2D3 CLDN7 YJEFN3 PDE6D CUZD1 LYVE1 FNIP1 PTPN11 HAPLN4 MRPL27 PCDH12 ACADVL LMAN1L TASOR AP4M1 ZNF467 HSPA4 TSPYL4 ZGPAT IRAG1 AKAP7 GORAB DDX17 SLC25A42 AIFM3 RNF26 FUT3 GRB7 DNAH17 POLG CISD2 RSPO2 CEP97 AGFG2 SPMIP4 POT1 SUPT7L GPATCH1 ABCA7 CD46 PON2 LCLAT1 DLG4 EPHB4 SLC45A4 TCTN1 CD164L2 FUT1 PSMB5 PON3 CALHM6 MSL2 HERC2 TAF6 NET1 PSEN1 ACAP2 TMCC1 ARRB1 PPP2R1B MTHFSD CNNM3 SHISA4 C4orf36 ZNF248 DAGLB ALG9 SEPTIN11 ADAMTS9 TSSK6 DUS1L DNASE1L3 TKFC SPACDR NOP56 MMACHC NACAD KRT85 RSPRY1 SLC26A6 AS3MT DKK1 AP1M1 NTS PRPF6 SH3BP5 ARHGAP29 PCDHA7 TK1 SMARCB1 STON1 SLC37A4 FADS1 MAP1LC3B CHRFAM7A NAGA PRR4 CTDNEP1 NT5C2 RAB3B DEF6 CLEC4G YBX2 ACHE ADAP2 NYAP1 CTSD FEN1 LXN ENO3 OXER1 OCA2 GDF9 DVL2 B3GALNT2 ELP5 RAI14 PAPLN IL20RB SLC9B1 ZBTB41 BBS7 SIX1 TTLL11 PDGFB DTYMK HMGN2 TNPO1 EDC3 ALDH5A1 GNB2 ASB4 ABCA1 SLC25A10 IMPG2 TOR1AIP2 USP45 NUDC CETP C11orf52 CSTF2T TNFRSF10A IRAK1BP1 PEPD C15orf61 PELO DNAAF5 TESK2 LRCH1 CHST6 PLA2G6 PLA2G12A GSG1L SOX18 RLBP1 MRPL12 APH1B HSDL2 LZTS2 GATAD2A COL4A3 PEX11G C5 TSPYL1 MASP1 TRIM58 HSPB2 HEATR5A FANCI DTD2 COX5A F13B CFHR1 C19orf47 FADD CROT SLC16A8 SNX13 ANKLE1 MEN1 EFR3B MPI RBM39 SLC30A9 TOMM22 SHC2 CFHR4 TRMT5 MAU2 NRDC POLR2C ISLR WDR5 BNIP2 PDE6G VPS13B PILRA SETD6 C10orf88 DNAJC27 CCDC74A CYFIP2 SCAND1 RBM18 PRMT2IP CSK CYP1A1
Column: iovs-67-12-54_s002.xlsx-S3a-Table_S3a_Single-tissue_TWAS_FUSION_results_for_dry_AMD_in_the_discovery_and_replication_cohorts_FDR_0_05

Genes (649): NDUFA12 ARHGAP29 LRCH4 ARMC2 TFPI COL10A1 DKK1 ZFYVE26 CFHR3 ZNF467 CD164L2 SOCS2 ZSWIM5 HIPK4 ZNF408 TGFBR1 ABCA1 ZKSCAN1 ALDH5A1 MFSD1 TRAPPC6A QTGAL USP35 ZSWIM3 SEPTIN11 FAM89A ENO3 NFKB1 FAM24B CFAP68 CSTF2T TSPYL4 YJEFN3 MYO1E GTF2A1L PELO ITPK1 DEF6 APOBEC3D PPARGC1B SNRNP70 LAYN PFAS IRAG1 CALHM5 C11orf52 TMEM86B PRR4 AP1M1 ADAM19 EGF HTRA1 CALCRL KRT85 PPP1CC CEP97 DVL2 FADS2 NTN5 P2RX5 FZD5 MPI LIPC RBBP8NL TK1 FASTKD4 MGRN1 APOE PILRB STON1 TNFRSF6B ARMS2 ZPR1 GTPBP1 PON2 KLF2 CYP1A1 MRPL12 DDI2 CRACD PHF20 DLG4 SRD5A1 HVCN1 ZNF85 PTBP3 ZCWPW1 SLC37A4 CLDN7 COQ3 FAM162B POLG HAPLN4 CDC42SE2 HMBS GPR108 LZTS2 CNPY4 C15orf61 SIX1 PDGFB PIK3IP1 TSC22D4 PCDHA10 CDHR3 TRIP10 SOX18 SLC16A8 PLA2G12A LCN12 UBE4A CEACAM19 NEIL2 CPLX3 DCXR BMAL1 FAAP100 USP45 TACC2 CFHR1 FYB1 TASOR FCHO2 FADS1 TNFRSF10A H1-0 CHST6 CPNE2 IZUMO1 ZBTB46 B3GALNT2 NAGA ALDH2 CHST8 HYOU1 RASIP1 CETP SPATA25 CLEC4G WBP2NL DDX17 CASP10 ALG9 C19orf47 FRS2 SMARCB1 NTS TM6SF2 MAMSTR TRAPPC14 EPHB4 LXN ARPP19 ARRB1 TAOK1 PSMB5 UNC5A DTD2 SLC2A5 ZNF25 GNB2 HPDL CDK5RAP2 SLC30A9 CROT RAI14 KYAT3 TOMM22 SLC9B1 RPS8 SHC2 COX5A ARHGAP1 JOSD1 CBY1 HR RNF26 TESK2 TRIM58 ARL16 NOP56 ERP29 DNAJC16 PRPF6 SLC8A2 KCNT2 MYLK2 SIX6 PLEKHA4 CD55 TIMP3 TAF6 TOMM40L SLC2A4RG SNX13 GOLGA6A RHCG ZBTB41 ERBB2 NXPE3 EIF2B3 CTRB1 COL4A4 ZNF296 SLBP RSPO2 MALT1 MTHFSD ASAP1 COL4A3 CAND2 GSC C11orf91 NT5C2 INIP RBM18 CRB1 RAB24 MMACHC SOWAHA ACADSB TFR2 TRPM1 IRF5 ABHD2 UBE2D3 CYP2D7 PRMT2IP EDC3 TCF20 PON3 AS3MT GUCY2C MYO5A ABHD8 APH1B TRPV4 TSSK6 ING5 SURF2 CLK3 CYP1A2 NPLOC4 ZBTB38 TMEM258 CYFIP2 KRABD2 DMBT1 PEPD TMC2 PPP2R3A AKAP7 CHPF2 FOXB1 FBXO25 C1orf53 NDUFA5 UBE3C LCMT2 INA LRCH1 GIGYF1 PIGV BLOC1S1 CLDN15 RTEL1 CUZD1 C14orf39 PTPN13 SEMA4G MEN1 ZNF248 LAMTOR4 CASP6 CTRB2 RAB14 ADAMTS9 TRIM63 MCUB GSDMB TOR1A ZNF529 EPG5 F2 XRN2 RPP25 ARFRP1 SLC12A9 FBXO45 SUN2 ABCA7 POFUT2 AGMAT DENND1B PDE6D CRYAB CHMP7 STRA6 NIF3L1 GJC3 TOR1AIP2 OCA2 DNAJC27 KCTD6 IMPG2 DNASE1L3 DEGS1 ZNF33A OCEL1 ACSL6 CLUL1 LYVE1 PCCB MAP3K10 PTPN11 FBXO28 RNF185 ULK3 PMEL NRDC C10orf88 DNAH17 CFI NET1 B3GLCT DAGLB WIPF2 DYRK1A MTO1 CPED1 PLEKHA1 F13B ACSF2 SERPING1 ENTREP1 LSR PKN2 SETD6 PPP2R1B RINT1 DNAAF5 DGKA APOBEC3A PSMD5 HINT1 TGFB1 GTF2F1 CNIH4 STX17 STMN3 FANCI PRH1 ELP5 HEATR5A UVRAG RGS22 NUDC PEX11G PAPLN NIPAL4 RBMXL1 SEMA7A ZGPAT SS18 CALHM6 TMEM116 IRS1 AP4M1 CYP17A1 BCAR1 LAMA5 GPATCH1 POLR2F RAB3B MAPKAPK5 ADAP2 TENT5B HERC2 PCNP MATCAP1 STAG3 SCAMP2 GLTP ERC2 GPR37 CR2 MRPL27 CENPM BNIP2 TRMT10C SHISA4 WDR5 SLC25A10 DSE ZSWIM1 YWHAH FNIP1 GMEB2 SH3BP5 LMAN1L MAU2 TTC9B ZNF683 MASP1 ELMO3 LTBP3 C5 CRISPLD1 CCDC74A HERPUD1 IRAK1BP1 MYL7 MAP1LC3B C4orf36 TDRD10 SPATA13 ISLR SRPK2 HP1BP3 GAL3ST4 SPINT3 NUDT18 ANKLE1 NCOA1 TMCC1 TOMM70 AIFM3 PLLP CEP112 TTLL5 CFHR4 TBC1D23 MAPDA PISD SPMIP4 SLC14A1 ADGRD1 KIAA1549L SLC25A45 SLC29A1 NAV1 CFDP1 YBX2 ATE1 FAM219B LIME1 ARID3A PLD3 GATAD2A RDH12 FUT3 EFR3B PDE8A FNBP1L CNIH3 SCAND1 TSPAN10 DMTN NIT2 NR1H3 CFH POU3F2 GTF2A2 ACAP2 ASB18 NAA25 PPM1A PRRC2C TAS2R13 FBXW2 AFF4 LHX9 SPAG4 AFF1 GPS2 PSD PLA2G6 PDHB IQUB CTSB ZNF3 LILRB2 RBM39 RBM27 RAF1 ABHD6 DDB2 TP53BP2 CSNK1E IL20RB FMO1 CHRFAM7A TRH KMT2E GCNT3 HSDL2 GAR1 SESN1 OXER1 BAIAP2L2 ILRUN PVRIG CLASP1 ERP44 KIAA1958 SLC26A6 FMO4 TNPO1 RNF213 LEAP2 TTLL11 MANBA FAM227A DYNLL2 DLX4 PHIP TIGAR PXK RCE1 ERGIC3 FADD CNNM3 CTSD SPDYE3 COLQ NACAD PARP8 SPACDR BBS7 ZNF14 HSPB2 PUS7 TMEM52 PDIK1L POT1 ACADVL VPREB3 CSTPP1 CHRNA4 TUBGCP4 RPP14 PRDX1 RSAD1 CSK CFD PDE9A TAS2R20 MIEN1 FEN1 CCDC97 SLC2A4 GRB7 CTDNEP1 MSANTD3 NLRC5 FUT1 SLC25A42 FHIP2B CD46 HPR MEPCE HPCAL1 RAPGEF6 ASGR1 RSPRY1 AKT2 POLR2C SCAMP5 DHX58 PCDHA7 KDELR3 GRHL2 TKFC NSMCE4A GSG1L HMGN2 MSL2 CNN2 GPN3 HSPA4 TCTN1 NEURL2 TSEN2 NYAP1 CISH PREX1 ACHE CASP9 VPS13B SACK1E LCLAT1 PDGFRB ASB4 VPS11 AKAP1 CISD2 TMEM92 IZUMO4 SMIM10L1 DTNBP1 SHROOM1 SLC45A4 UBASH3B TAS2R30 CNTRL FRK PCDH12 SEPTIN3 BTBD16 FAM89B GDF9 GORAB RLBP1 PSEN1 GSTM2 TOP6BL CCNC DTYMK RDH5 CENPE C17orf114 TSPYL1 SUPT7L HECTD4 DUS1L PDE6G ABCD3 DELE1 CA11 MUTYH TRMT5 PLTP IK CENPO CHD9 MEIKIN CR1 TREM1 TIGD6 PILRA NT5DC1 AGFG2 MAP3K1 SPHK2 WDR26 CPNE1 ARID1A BBS2 FUT2
Column: iovs-67-12-54_s002.xlsx-S3a-Unnamed_1

Genes (95): ARHGEF11 PLEKHA1 ARMS2 KPNA4 DMBT1 SLC35G2 AMT HTRA1 POLG MATCAP1 LHX9 TRIM59 USP4 CFHR1 KLHDC8B CFH TMA7 WDR25 PHIP NSMF GPATCH1 APOE ATG13 HSD17B13 CRB1 PLA2G12A PCCB AFF1 EZH1 SPTBN5 IL20RB CASP6 CCDC71 WRN HSD17B1 VWA2 KCNT2 MST1 TUBG2 MCUB CCR10 RDH5 SLC25A47 SMC4 NT5DC1 PRKAR2A ALDH1A2 LOXL1 CUZD1 GNB5 KMT2E CFI C10orf88 ZNF407 EGF B3GLCT PPM1L RLBP1 PURG IRAK1BP1 TACC2 LCN12 NSMCE4A BCL2L10 C1orf53 FARP2 CFHR4 NCK1 SPP1 NDUFA12 CHSY3 IFT80 ZBTB41 OLFM2 LRP3 CFAP44 DALRD3 WARS1 NICN1 PEAR1 BTBD16 PPP2R3A NOA1 GPX1 CFHR3 CHDH SRPK2 LRRC71 MFN2 LARGE2 NEK7 GAR1 PTGDS ZNF385B LIPC
Column: iovs-67-12-54_s002.xlsx-S3a-Unnamed_14; iovs-67-12-54_s002.xlsx-S3a-Unnamed_15

Genes (193): P4HA2 LIME1 CR2 SPATA25 ARFRP1 TFR2 GATD3 CYP1A2 APOE CTSA EDC3 GDF9 RLBP1 RDH5 MSH6 LSM4 ADAMTSL4 CPLX3 MCUB CFI PCIF1 AP1M1 PWP2 RAB14 NSMCE4A LAIR1 B3GLCT AGL ACADSB SLC25A48 NPLOC4 GIGYF1 SLBP RHCG F13B PPP6R1 RPP25 CFHR3 RAC3 RAB22A NUDT5 TRPM1 SPMIP4 PLEKHA1 SLC12A9 TRAPPC10 CR1 CFHR4 SARM1 ZNF83 LIPC CD55 FAM24B DTD2 DUS1L LRCH4 ADAMTS9 FBXO25 TMEM86B DMBT1 SLC12A5 ASPA COL4A3 RAPGEF6 LARP6 FANCI CTU1 TNFAIP1 C2CD3 PROCA1 SMAD3 SIK1 ZNF283 FAM219B SLC46A1 COX5A SPATA22 SLC35H1 TNFRSF11B TGFBR1 ZSWIM1 NDUFV3 PLTP COLEC10 HSPA4 COL4A4 CYP1A1 MEIKIN RTEL1 TAF6 GPR108 ARFGEF2 CIB3 MILR1 MED19 ZNF335 EGF TSC22D4 CRB1 VMA12 LAYN MMP9 BLOC1S1 CUZD1 CCAR2 GIMAP5 CFH FRRS1 KCNT2 C5 MPI ABHD2 HEATR5A LMAN1L DHDDS HSH2D TSPAN10 SIGLEC7 PDGFB NEURL2 RPS6KA1 RALGPS2 TACC2 NFIL3 GNB2 PLA2G12A LRRN2 FILIP1L TRIP6 NID1 GPR137B CLK3 PRKD2 CFHR1 CPNE2 KLK11 PISD LILRB2 ADAP1 ACSL6 CSK CASP6 TRNP1 PLD1 ZBTB41 HTRA1 FAAP100 POLG NLRC5 ZDHHC5 PIK3C2B BTBD16 BCAR1 DHRS4 SLC43A1 SPACDR ZNF92 SIX6 CD46 SLC22A4 TNFRSF10A TNPO1 SCAMP2 RBP1 DGAT2 ARNT STAG3 ARMS2 PDE6G POLDIP2 SYTL2 PRMT2IP LCN12 ZNF385B AAGAB PVRIG MERTK C10orf88 FNIP1 ZNF557 CETP SPDYE3 SLC13A2 TMEM126A WDR93 ZGPAT POLR3A HSDL2 KCNAB2 SLC2A4RG ULK3 UVRAG HINT1
Column: iovs-67-12-54_s002.xlsx-S3b-Table_S3b_Single-tissue_TWAS_FUSION_results_for_wet_AMD_in_the_discovery_and_replication_cohorts_FDR_0_05; iovs-67-12-54_s002.xlsx-S3b-Unnamed_1

Genes (78): FAM24A AFF1 PLVAP EPB41L3 CHRNA3 SRPK2 COL4A3 BCAR1 ZBTB41 PRKD2 TMEM97 RGS3 LHFPL2 RLBP1 SCAMP2 TACC2 PLEKHA1 SNUPN CFHR1 VMA12 CYP1A1 SNX18 NSMCE4A PAPLN POLG CUZD1 CETP CACFD1 RHCG PRLR SLC25A47 CFH ADAMTS7 TSPYL4 RDH5 PTPN13 DSE POLDIP2 WARS1 MDK CRB1 ADAMTS9 BTBD16 PTPN9 ANKLE1 WDR25 ARMS2 GPR108 CFHR3 ATE1 DOK4 LHX9 CFHR4 ILRUN RIN3 DMBT1 RASGRP1 LIPC RPP25 TNFRSF10A KMT2E DOCK6 NLRC5 CALHM5 NT5DC1 CFDP1 KCNT2 BABAM1 C10orf88 ALDH1A2 TGFB1 ADAM10 NEK7 HTRA1 ZNF234 PDP2 COMMD4 RO60
Column: iovs-67-12-54_s002.xlsx-S3b-Unnamed_14; iovs-67-12-54_s002.xlsx-S3b-Unnamed_15

Genes (32): ZBTB41 GAR1 RLBP1 BTBD16 KMT2E ARMS2 AFF1 KCNT2 CFI PLA2G12A TACC2 POLG CFHR3 CFH CFHR1 NSMCE4A PLEKHA1 IRAK1BP1 SRPK2 CASP6 DMBT1 EGF C1orf53 PHIP LIPC LHX9 HTRA1 CFHR4 C10orf88 CRB1 NT5DC1 MCUB
Column: iovs-67-12-54_s002.xlsx-S4a-Table_S4a_The_results_of_conditional_and_joint_analysis_for_dry_AMD_in_the_MVP_discovery_cohort; iovs-67-12-54_s002.xlsx-S4a-Unnamed_1

Genes (25): NLRC5 CFHR3 TACC2 CYP1A1 C10orf88 CFH DMBT1 CFHR4 LIPC PLEKHA1 CUZD1 CFHR1 RLBP1 POLG TNFRSF10A KCNT2 BCAR1 BTBD16 CRB1 CETP RHCG ZBTB41 NSMCE4A HTRA1 ARMS2
Column: iovs-67-12-54_s002.xlsx-S4b-Table_S4b_The_results_of_conditional_and_joint_analysis_for_wet_AMD_in_the_MVP_discovery_cohort; iovs-67-12-54_s002.xlsx-S4b-Unnamed_1

Genes (198): SIX1 ANKLE1 SFMBT1 RBM23 RAD51B PHGR1 FAM219B CDRT15 LY6G5C SMAD3 CFHR2 MUC22 PRRT1 OPRL1 SFSWAP AGPAT1 GTF2H4 KCTD13 MRPL34 AGER POLG FOXF1 LHX9 LIPC LMAN1L DENND1B HAUS4 VEGFA PPT2 COL4A3 CSK ADAMTS9 PBX2 C1orf53 LY6G6D C14orf39 HLA-DQA1 SKIC2 PLEKHA1 CILP2 COX5A C6orf47 CFH HERC2 C4A LMAN2L TCF19 SCYL1 TGFBR1 LY6G6F HLA-B SFTA2 VWA7 POU5F1 SESN1 CIB3 ATF6B LY6G5B CFHR4 AIF1 TRIP10 HLA-DOA DDR1 NEU1 PDP2 FGF21 C10orf120 NELFE LIPG VARS1 CETP AP4E1 CD55 CDK2 BTBD16 CFB BAG6 NOTCH4 IZUMO1 CRB1 SPRY2 ABHD8 CNNM2 SH3GL3 APOM MRPL48 CLIC1 PPM1A APOE HSDL2 SIX6 TNXB SAPCD1 PSORS1C2 PRMT5 ULK3 NCR3 SCAMP2 SNUPN HLA-C GPR108 SRPK2 C4B PSORS1C1 HLA-DPB1 HTRA1 PMEL KCNT2 PEPD PAPLN RLBP1 NFKBIL1 RDH5 MAP3K10 CYP21A2 WHR1 FANCI USHBP1 MASP1 RTN4RL1 TSBP1 TOMM40 SLC12A3 DDX39B HSPA1L ARMS2 AS3MT ARSG GPANK1 C2 DXO PON2 BABAM1 ABCA7 ZBTB41 ABHD16A DDAH2 GPSM3 LST1 MPI CFHR5 ZKSCAN1 MICA CDH16 DDA1 FKBPL C3 MPIG6B AJUBA PTBP3 NBEAL1 LSM2 PCMTD1 AFF1 AKAP19 ABI2 LY6G6C RNF5 PRRC2A DMBT1 NLRP3 NAT14 MSH5 KIAA1958 RASIP1 RELL1 EHMT2 SLC44A4 ZRANB2 BTN2A2 DNAJC5 HLA-DQB1 CFHR1 KLHL8 CFHR3 ATP6V1G2 TACC2 CCHCR1 CDSN HSPA1B TNF ORMDL2 APOC1 EGFL8 FUT2 AP1M1 RAPH1 CD46 ASPM MUC21 LY6G6F-LY6G6D F13B ZBTB12 STRA6 GRK6 ABCA1 UCP3 CSNK2B
Column: iovs-67-12-54_s002.xlsx-S5-Table_S5_The_results_of_MAGMA_gene-based_test_for_AMD_FDR_0_05

Genes (197): PMEL KCNT2 HERC2 PON2 LHX9 CFHR1 SLC12A3 C14orf39 C4B TACC2 CDRT15 PBX2 LY6G5B GPR108 ABI2 SLC44A4 RTN4RL1 BTBD16 VWA7 SCAMP2 DNAJC5 LY6G6C HTRA1 ABHD16A C4A USHBP1 LSM2 SESN1 C3 RELL1 PRRC2A MUC22 DMBT1 SMAD3 SKIC2 AS3MT ATP6V1G2 CD46 DDAH2 EGFL8 AGPAT1 COL4A3 SFSWAP DDR1 RNF5 PAPLN CCHCR1 HSPA1B LMAN2L RDH5 FGF21 MUC21 KIAA1958 LIPC COX5A ANKLE1 ABCA1 HLA-DPB1 VEGFA MAP3K10 PHGR1 FAM219B MRPL48 TRIP10 RBM23 PSORS1C1 SFTA2 LST1 ULK3 C2 MSH5 F13B STRA6 PPM1A SCYL1 MRPL34 CNNM2 FKBPL CFHR4 PCMTD1 HAUS4 SIX1 NELFE AGER AP1M1 SPRY2 TCF19 ADAMTS9 C6orf47 HSDL2 CSNK2B SRPK2 CIB3 CSK ORMDL2 APOE KCTD13 TNXB CDK2 FANCI DDA1 CFB MICA MASP1 NAT14 LY6G6D LY6G6F CFHR5 NBEAL1 AIF1 ASPM BABAM1 MPI SNUPN APOC1 ARSG FOXF1 FUT2 TOMM40 APOM DENND1B SIX6 CFHR2 CFHR3 NCR3 DXO POLG RASIP1 AP4E1 SFMBT1 HLA-B VARS1 GPSM3 CRB1 PLEKHA1 RAD51B LY6G5C PRMT5 ATF6B ZBTB12 ZBTB41 LIPG SH3GL3 HSPA1L GRK6 AKAP19 GPANK1 PPT2 HLA-DQA1 C1orf53 TNF TGFBR1 CD55 CYP21A2 GTF2H4 KLHL8 POU5F1 CDH16 RLBP1 UCP3 ZRANB2 CETP TSBP1 IZUMO1 ARMS2 BTN2A2 HLA-DOA BAG6 CILP2 ZKSCAN1 ABCA7 OPRL1 DDX39B NLRP3 NEU1 RAPH1 SAPCD1 HLA-C AFF1 WHR1 LMAN1L PEPD CDSN CFH AJUBA ABHD8 NFKBIL1 NOTCH4 CLIC1 HLA-DQB1 PSORS1C2 C10orf120 MPIG6B EHMT2 PTBP3 PDP2 PRRT1
Column: iovs-67-12-54_s002.xlsx-S5-Unnamed_1

Genes (205): ATE1 SNUPN LY6G5C CKM ULK3 ABHD16A WHR1 DENND1B KPNA4 SGCD RDH5 C2 ZBTB41 CFDP1 MICB GPANK1 NFKBIL1 ALDH1A2 GPR26 NXPE4 KMT2E VWA7 AGFG2 NRM ZNF114 DMBT1 NOTCH4 RNF5 ZBTB12 DOK4 MCCD1 LY6G6F DDAH2 HLA-A AIF1 USHBP1 CRB1 PPP1R18 EGFL8 LY6G5B MOB3C DXO DDX28 TNXB CUZD1 MBP SLC2A7 PRRC2A EHMT2 TSBP1 ADAM18 HTRA1 LRCH4 CFHR4 BABAM1 CFHR3 CFHR1 LRRC71 MUC22 LSM2 PPT2 ZNF570 CETP RLBP1 PPP2R1A CFHR2 SAPCD1 NFATC3 MYPOP PSMB8 CLIC1 SYK FKBPL GPSM3 HSPA1L PSORS1C1 TMEM170A H1-3 MTHFR FAM24B C4orf36 PEAR1 AFF1 HMX3 DUS2 LY6G6F-LY6G6D ATF6B TACC2 HLA-DMA F13B CCHCR1 CETN3 LCNL1 UPF2 PLA2G12A NFIC WDR25 KLHL8 ZNF234 C6orf47 MANBA LAMC2 CREB3L1 TRIM59 SLC9B2 APOC1 ZNF281 PHIP GPR108 DEPDC5 ACADSB HSD17B13 ATP6V1G2 FAM24A MUCL3 SLC44A4 AGPAT1 CFB KCNT2 RELN TRIP10 GAR1 NEU1 MPI MKNK1 CSK CLCN6 APOE SFTA2 BTBD16 CFHR5 IKZF5 BTBD8 ARMS2 HLA-DQA1 TAP2 PRR14L IMP3 LGMN HSPA1B NR5A2 LIPC PBX2 ZNF254 NELFE MYO1E AGER C3 SLC25A47 SCAMP2 LOXL1 DDX39B SKIC2 HLA-DQB1 COL4A3 ASPM CPXM2 COL10A1 MCUB NT5DC1 CFD CDSN SMAD3 NEK7 PTPRC EIF5A2 COX5A C10orf88 CHRNB4 CYP1A2 ADAMTS7 ZBTB14 C1orf53 MARK4 CFH HSPA1A ZNF101 SRPK2 VARS1 PSORS1C2 PRRT1 TOMM40 IL20RB RAD51B CASP6 ZKSCAN4 CDKN1B MSH5 MUC21 GDI2 LMAN1L PLEKHA1 FBXO24 PAPLN ABHD2 FGFR2 BAG6 ATP6V1G3 CYP21A2 CFI BUB3 CSNK2B WARS1 CCDC33 LHX9
Column: iovs-67-12-54_s002.xlsx-S5-Unnamed_12

Paper: PMC13715911 (part 1 of 2)
